Paper: PMC13773881 (part 2 of 2)
Gene lists read by software from the paper's tables and supplementary files (Rummagene). Names were converted to human gene symbols, whatever the organism studied; row order is not kept.

Column: 41540_2026_777_MOESM2_ESM.xlsx-Significant_DEGs-Gene_name
Genes (1939): ABCA1, ABCA12, ABCB4, ABCG2, ABCG5, ABHD10, ABHD12B, ABI3BP, ABLIM1, ABLIM2, ABTB2, ABTB3, ACADS, ACE, ACHE, ACKR2, ACP3, ACSL5, ACSM6, ACSS1, ACTC1, ACTL8, ACTN3, ACTR3C, ADAM10, ADAM12, ADAM33, ADAMTS10, ADAMTS12, ADAMTS15, ADAMTS16, ADAMTS18, ADAMTS9, ADAP1, ADCY1, ADCY4, ADCY7, ADD2, ADD3, ADGRB2, ADGRG2, ADGRG3, ADGRL2, ADGRL3, ADGRV1, ADRA2C, ADRB2, ADTRP, AEBP1, AFF2, AGA, AGAP2, AGR2, AK5, AK7, AK8, AKAP12, AKAP6, AKR1B10, AKR1C2, AKR1C3, AKR1D1, AKR1E2, AKT2, ALCAM, ALDH1A1, ALDH1A2, ALDH1A3, ALDH1L1, ALDH1L2, ALDH3A1, ALK, ALOX12B, ALOX15, ALOX5, ALOX5AP, ALOXE3, ALPG, ALPK3, ALPP, AMFR, AMOTL2, ANGPT1, ANGPTL4, ANK2, ANKDD1B, ANKLE1, ANKRD2, ANKRD29, ANKRD33B, ANKRD34B, ANKRD35, ANKRD44, ANKRD6, ANKRD62, ANO2, ANOS1, ANPEP, ANTXR2, ANXA3, ANXA8, ANXA8L1, AOX1, APBA1, APC, APCDD1, APELA, APLF, APLN, APOBR, APOC1, APOL1, APOL3, AQP3, AQP4, AQP5, AR, ARFGEF3, ARHGAP20, ARHGAP22, ARHGAP28, ARHGAP40, ARHGDIB, ARHGEF6, ARL10, ARL14, ARMCX2, ARPC1B, ARPIN, ARRB1, ART5, ASB5, ASIC2, ASNS, ASPHD1, ASS1, ASTN1, ATP10D, ATP12A, ATP2B2, ATP6V0A4, ATP8A2, ATRNL1, AUTS2, AVPR2, AXIN2, AXL, B3GALNT1, B3GALT1, B3GALT2, B3GALT5, B3GNT3, B4GALNT1, B4GALT6, BAALC, BACE2, BATF2, BBLN, BBOX1, BCAN, BCAR1, BCAR3, BCL2, BCL6, BCL7A, BCO1, BDKRB2, BDNF, BECN2, BEGAIN, BEND4, BEND7, BEST3, BEST4, BGN, BIN2, BLACAT1, BMERB1, BMF, BMP5, BMP7, BMP8B, BMPER, BMPR1B, BOC, BOK, BOLA1, BPIFA2, BPIFB4, BRINP1, BRINP2, BRSK2, BST2, BTBD19, BTG2, BTN3A3, C10orf53, C10orf67, C19orf47, C1QL4, C2orf81, C3, C3orf49, C3orf52, C4BPB, C5AR1, C6, C6orf15, C8orf74, CA12, CA8, CA9, CABP1, CACNA1D, CACNA1G, CACNA1H, CACNA1I, CACNB4, CACNG4, CACNG5, CACNG7, CADM2, CADPS, CALB2, CALCA, CALCB, CALY, CAMK1D, CAMK2B, CAMK2N1, CAMK4, CAMKV, CAND2, CAPN12, CAPN6, CARD6, CARS1, CATSPER1, CATSPERB, CAVIN1, CBLB, CBR3, CBX5, CBY2, CCDC102B, CCDC110, CCDC146, CCDC177, CCDC180, CCDC181, CCDC194, CCDC30, CCDC40, CCDC69, CCDC80, CCER2, CCK, CCL2, CCL20, CCL28, CCM2L, CCN2, CCNA1, CCNB3, CCND2, CCPG1, CD14, CD200, CD200R1, CD274, CD302, CD33, CD36, CD82, CDA, CDC6, CDH1, CDH12, CDH13, CDH15, CDH17, CDH18, CDH2, CDH22, CDH26, CDH5, CDH6, CDHR1, CDKL4, CDKN1C, CEACAM3, CEBPG, CELF5, CEND1, CENPV, CEP295NL, CERCAM, CERKL, CES3, CES4A, CFAP210, CFAP221, CFAP43, CFAP69, CFB, CFI, CFTR, CGREF1, CH25H, CHAC1, CHAT, CHDH, CHFR, CHI3L2, CHID1, CHKB, CHN1, CHPF, CHRM3, CHRNA10, CHRNA9, CHST2, CHST4, CHST6, CHST7, CIBAR2, CILP, CKMT1A, CKMT1B, CLASP2, CLC, CLCF1, CLCNKA, CLDN6, CLEC11A, CLEC18B, CLEC7A, CLGN, CLIC3, CLIP3, CLSTN2, CLTB, CMIP, CMPK2, CMTM8, CMYA5, CNGB1, CNN1, CNNM1, CNOT3, CNRIP1, CNTN4, CNTN6, CNTNAP4, COL14A1, COL15A1, COL21A1, COL24A1, COL4A3, COL4A4, COL4A6, COL8A2, COL9A2, COPZ2, CORO2B, CORO6, COTL1, COX7B2, CP, CPA5, CPA6, CPAMD8, CPD, CPEB3, CPM, CPNE2, CPNE5, CPNE7, CPS1, CPZ, CR2, CRACDL, CREM, CRHBP, CRHR1, CRIP1, CRIP2, CRISPLD1, CRLF1, CRLF2, CRTAC1, CRTC3, CRYBB3, CRYBG2, CSF1R, CSF2RA, CSF2RB, CSPG4, CST6, CSTA, CTAGE15, CTH, CTNNA2, CTNNA3, CTNNBIP1, CTNND2, CTRB1, CTRB2, CTSH, CTSV, CTTNBP2, CTXN1, CXCL1, CXCL10, CXCL16, CXCL3, CXCL6, CXCR4, CXXC4, CYBB, CYBRD1, CYFIP2, CYGB, CYP24A1, CYP26A1, CYP4F2, CYP4X1, CYSRT1, DAB2, DACH1, DAPK2, DAPP1, DAW1, DBNDD1, DBP, DCDC2, DCHS1, DCHS2, DCLK1, DCLK2, DCX, DDIT3, DDX60L, DEAF1, DEF8, DEFB136, DENND5A, DEPTOR, DERL3, DEUP1, DGKA, DHCR24, DHRS2, DIPK1A, DIPK1B, DIRAS2, DIRAS3, DKK1, DLC1, DLGAP1, DLL3, DLX5, DMBX1, DMD, DMGDH, DMRT1, DMRT2, DMRT3, DNAAF11, DNAAF19, DNAAF4, DNAH1, DNAH2, DNAH7, DNAI4, DNAI7, DNAJB13, DNAJC15, DNAJC22, DNER, DNM1, DNPH1, DOCK11, DOCK2, DOK5, DOK7, DPF1, DPF3, DPYSL3, DPYSL5, DRC10, DRC11, DRC8, DRGX, DSEL, DTX2, DUSP1, DUSP15, DUSP19, DUSP4, DYNLT4, DYRK1B, DYSF, EBF1, ECH1, ECHDC2, ECHDC3, ECM2, EDA2R, EDN2, EEF1A2, EEPD1, EFCAB7, EFHB, EFHC2, EGFL6, EGLN3, EHF, EID2, EID2B, EID3, EIF3K, ELK3, ELOVL3, ELOVL7, EML5, EMP1, EMX2, ENDOU, ENHO, ENOX1, ENPP2, ENPP3, ENTPD8, ENTREP1, EPAS1, EPHA10, EPHA3, EPHA4, EPHA5, EPHA7, EPHB3, EPHB6, EPPK1, EREG, ERLN, ERMAP, ERVMER34-1, ESPN, ESR2, ESRRG, ETHE1, ETV4, EVA1C, EXO5, EYA1, EYA2, EYA4, F11R, F2R, F3, F8A3, FA2H, FAM107A, FAM110C, FAM124A, FAM133A, FAM13C, FAM149A, FAM151B, FAM167A, FAM184A, FAM20C, FAM240A, FAM43A, FAM50B, FAM78B, FAM81A, FAP, FAT2, FAT3, FAT4, FAXC, FBL, FBXL13, FBXL2, FBXL22, FBXL8, FBXO17, FBXO27, FBXO32, FBXO36, FBXO43, FBXW12, FCGBP, FCGR1A, FCMR, FCSK, FEM1B, FER1L6, FEZ1, FGD2, FGD3, FGF13, FGF17, FGF21, FGF5, FGFR1, FHL1, FHL2, FHOD1, FIBIN, FKBP1B, FLG, FLI1, FLRT1, FLVCR2, FMN2, FMO4, FN1, FNDC11, FOLR1, FOSL1, FOXA3, FOXB1, FOXC1, FOXF2, FOXG1, FOXI1, FOXI3, FOXN1, FOXQ1, FREM2, FRMD3, FRMD4A, FRMD4B, FRMD5, FRMPD2, FRRS1L, FRZB, FSIP1, FST, FTCDNL1, FTO, FUOM, FXYD5, FXYD6, FZD8, G0S2, GAA, GABBR2, GABRA2, GABRQ, GAD1, GADD45G, GAL, GAL3ST1, GAL3ST2, GAL3ST3, GALNT12, GALNT17, GALNT6, GARIN1A, GAS1, GAS6, GASK1B, GATA3, GATD1, GATM, GBP2, GBP3, GBP4, GBP5, GCH1, GCK, GCSAM, GDA, GFAP, GFOD1, GGTLC2, GIPC3, GIPR, GJA3, GJA4, GJA5, GJA8, GJC2, GLDC, GLI1, GLI2, GLIPR1, GLIS1, GLIS3, GLP2R, GLTPD2, GMFG, GNAI1, GNAO1, GNG11, GOLGA1, GOLGA7B, GPAT3, GPC4, GPM6B, GPR132, GPR141, GPR161, GPR27, GPR3, GPR45, GPR78, GPR83, GPR85, GPR87, GPRIN2, GREM2, GRIA4, GRID1, GRID2, GRID2IP, GRIN2A, GRIN2B, GRM1, GRM7, GSDMA, GSTA1, GSTA2, GSTM2, GSTM4, GSX2, GUCY1A2, GUCY1B1, GXYLT2, GZMM, H2AC13, H2BC18, H2BC7, H2BC9, H4C4, HAPLN1, HAUS7, HCAR2, HCN4, HCRTR1, HDAC9, HDGFL3, HDIP1, HELZ2, HERC5, HERPUD1, HES1, HES2, HEY1, HEY2, HGD, HHAT, HHIP, HIC1, HIPK4, HK2, HKDC1, HLA-A, HLA-B, HLA-C, HLA-DPA1, HLA-DRA, HLA-DRB1, HLA-F, HLF, HLX, HMGA2, HMGCLL1, HMGN5, HMX2, HNF4G, HOXA1, HOXA2, HOXA3, HOXB8, HOXC10, HOXD3, HOXD4, HOXD8, HPCAL1, HPGD, HRH1, HS3ST3B1, HS3ST5, HSD11B2, HSH2D, HSPA6, HSPB6, HSPB7, HSPBAP1, HTR1D, HTR6, HUNK, ICA1, ICAM5, ICE2, ICOSLG, IFI27, IFI27L2, IFI6, IFIT3, IFT57, IFT81, IGF2, IGFBP4, IGFBP6, IGFBP7, IGFL2, IGFN1, IGSF10, IGSF23, IKZF3, IL11, IL15RA, IL17RB, IL17RD, IL18, IL1A, IL1RAPL2, IL1RN, IL20RA, IL21R, IL24, IL32, IL36RN, IL40, IL4R, IL6, IL6R, INHA, INHBA, INHBE, INPP4B, INPP5B, INSC, INSL3, IQGAP2, IRAK3, IRF8, IRX4, ISG15, ISLR2, ITFG1, ITGA1, ITGA11, ITGA3, ITGA4, ITGA6, ITGA9, ITGAX, ITGB2, ITGB4, ITGB8, ITIH5, ITIH6, ITPR1, IVL, JAG1, JAZF1, JCAD, JHY, JPH3, KASH5, KBTBD11, KCNC4, KCNF1, KCNG1, KCNH3, KCNIP3, KCNJ15, KCNJ16, KCNJ2, KCNJ5, KCNK12, KCNK3, KCNMA1, KCNN4, KCNQ4, KCNQ5, KCNT2, KCP, KCTD1, KCTD12, KDELR3, KDR, KIAA0319, KIAA0825, KIAA1549L, KIAA1755, KIF13A, KIFC3, KIR3DL3, KISS1, KLF13, KLHDC7B, KLHDC8A, KLHL14, KLK10, KLK5, KLK6, KLK7, KLK8, KLRF1, KMO, KRT13, KRT38, KRT4, KRT6A, KRT6B, KRTAP2-3, L1CAM, LAMA1, LAMA4, LAMB3, LAMP5, LANCL3, LARGE2, LCK, LCN12, LCN2, LDB2, LDLRAD1, LEF1, LEMD1, LENG1, LENG8, LENG9, LETM2, LFNG, LGALS14, LGALS7B, LGR5, LHCGR, LHX1, LHX9, LIF, LILRA4, LIMA1, LIMD2, LINGO2, LIPA, LIPC, LIPH, LIPK, LIX1, LMCD1, LMF2, LMNTD2, LMO2, LMO3, LMO4, LMX1A, LMX1B, LNP1, LONRF2, LONRF3, LOXL2, LPAR1, LPAR3, LPCAT2, LPL, LRFN1, LRFN5, LRGUK, LRIG1, LRIG3, LRP1B, LRP2, LRRC17, LRRC43, LRRC49, LRRC4C, LRRC56, LRRC61, LRRC7, LRRC8C, LRRIQ1, LRRIQ3, LRRN1, LRRN4, LRRTM1, LTB, LTBP1, LTBP2, LURAP1L, LUZP2, LY6E, LY75, LYPD3, LZTFL1, MAB21L1, MAB21L4, MACROD2, MAD1L1, MAFB, MAGEA4, MAGEA6, MAGI2, MAGIX, MAJIN, MAL, MAMLD1, MANEAL, MAOA, MAOB, MAP1A, MAP2, MAP2K6, MAP3K10, MAP3K7CL, MAP4K1, MAP6, MAP7D2, MAPK13, MAPK8IP1, MAPK8IP2, MARCHF4, MARCOL, MARK1, MATN2, MB21D2, MBOAT1, MC1R, MC4R, MCAM, MCF2, MCMDC2, MCOLN3, MDFI, MDGA1, MDGA2, MEAK7, MECOM, MED29, MEGF10, MEGF11, MEGF6, MELTF, MESP1, MEX3B, MFAP2, MFAP5, MFSD6L, MGAT3, MGAT4A, MGAT4C, MID1, MINDY4, MISP3, MKX, MLIP, MLKL, MLPH, MME, MMP1, MMP11, MMP15, MMP24, MMP7, MMRN2, MN1, MNS1, MORC1, MORC4, MOV10L1, MPP4, MRAS, MROH6, MRPS12, MSC, MSLN, MSRA, MSRB2, MSRB3, MST1, MSX1, MT1A, MT2A, MT3, MTMR10, MTSS1, MUC12, MUC16, MUC3A, MUC5AC, MUC5B, MVB12B, MVD, MX1, MXRA7, MYADM, MYBPC2, MYCL, MYEOV, MYH15, MYH2, MYL4, MYLK, MYLK3, MYO1B, MYO5A, MYOM3, MYOZ1, MYPN, MYT1L, NAB1, NAPSA, NAT2, NBEA, NCAM1, NCAM2, NCCRP1, NCDN, NCMAP, NCR3LG1, NDNF, NDP, NDRG2, NDRG4, NDST3, NDUFA3, NECAB1, NECTIN3, NEK3, NELL2, NETO2, NEURL1, NEURL1B, NEURL3, NFKBIB, NGF, NID1, NIPAL1, NKAIN4, NKD1, NKD2, NKX2-1, NKX2-4, NKX2-8, NKX3-1, NKX6-1, NLGN4X, NLRC5, NLRP1, NLRP12, NMB, NME8, NMNAT2, NMNAT3, NMU, NNAT, NOD2, NOS1, NOS3, NPBWR1, NPFFR2, NPHP1, NPNT, NPR3, NPY1R, NPY2R, NPY4R, NR1D2, NR2F1, NR2F2, NR3C2, NRCAM, NRGN, NRTN, NRXN1, NSG1, NT5E, NTN3, NTN4, NTNG1, NTRK2, NUDT8, NUP93, NUPR1, NUSAP1, NYX, OAS2, OASL, OBSL1, ODAPH, OGFOD1, OLFM2, OLFML1, OLR1, OMP, OPN3, OR10H1, OR1F1, OR56A3, OR7G2, OSBP2, OSBPL10, OSBPL5, OSCP1, OTOP3, OTUD1, OVOL1, OXGR1, OXTR, P2RX6, P2RY1, P2RY10, PABPC4L, PADI1, PADI2, PADI3, PAF1, PAK3, PAK4, PALM3, PALMD, PAPLN, PAQR5, PAQR7, PARD3B, PARP11, PARP16, PATL2, PBX1, PBX3, PCDH1, PCDH10, PCDH17, PCDH18, PCDH9, PCDHAC1, PCDHAC2, PCDHB1, PCDHB6, PCDHGA6, PCDHGB4, PCLO, PCSK1, PCTP, PDCD1LG2, PDE1A, PDE2A, PDE3A, PDE4D, PDE6A, PDE6B, PDGFB, PDZD7, PDZK1, PDZK1IP1, PDZRN4, PEAR1, PECAM1, PELI1, PELI2, PFKFB3, PFKP, PGAP1, PGBD5, PGCKA1, PGF, PGM2L1, PHKB, PHLDA2, PHLDB3, PHOSPHO1, PHRF1, PHYHIPL, PI15, PIDD1, PIERCE2, PIEZO2, PIGR, PIP4K2A, PIPOX, PITX1, PKP2, PLA2G2F, PLA2G7, PLA2R1, PLAAT4, PLAU, PLAUR, PLCD4, PLCXD2, PLCXD3, PLD3, PLD5, PLEC, PLEKHF1, PLEKHG1, PLEKHG2, PLEKHG4, PLEKHG7, PLEKHN1, PLEKHO1, PLEKHS1, PLK2, PLLP, PLPP7, PLSCR4, PLXDC2, PLXNB1, PMEL, PNMA6A, PNPLA5, PNPLA7, PODN, PODXL, POPDC1, POPDC3, POTEC, POU5F1, PPARGC1B, PPM1J, PPM1L, PPP1R14A, PPP1R16B, PPP1R1C, PPP2R2C, PRAG1, PRCD, PRDM8, PREX2, PRKAR2A, PRKAR2B, PRKG1, PRLR, PROCR, PROM2, PROSER2, PROX1, PRPF31, PRR29, PRRT4, PRRX2, PRSS1, PRSS12, PRSS2, PRSS35, PRX, PSAPL1, PSAT1, PSG4, PSG5, PSG8, PSG9, PSMB10, PSMB9, PSMC4, PSMD8, PTCH2, PTCHD1, PTDSS2, PTGIS, PTGS1, PTGS2, PTHLH, PTK2B, PTN, PTPRD, PTPRN2, PYGL, PYGM, QRFPR, QSOX1, RAB11FIP2, RAB11FIP4, RAB39B, RAB42, RABAC1, RAET1E, RAET1G, RAG1, RAI2, RALGPS1, RAMP1, RAP1GAP2, RARB, RASGRF1, RASGRF2, RASGRP1, RASGRP3, RASL11A, RASL12, RASSF10, RASSF5, RASSF9, RBL2, RBM20, RBM24, RBMS2, RBP1, RBP4, RCAN2, RCOR2, RDH12, RELN, REN, RENBP, REPS2, RERG, RESF1, REX1BD, RFESD, RFTN1, RFTN2, RGCC, RGPD1, RGPD8, RGS6, RHCE, RHEX, RHOBTB1, RHOV, RIBC2, RIC8B, RILP, RIMKLA, RIMS4, RIN1, RINL, RLN2, RNF150, RNF152, RNF175, RNF43, ROBO1, ROBO2, ROBO4, RORA, RORB, RP1, RP1L1, RPH3AL, RPL29, RPL3L, RPS16, RRAD, RRAGD, RSAD2, RSPO3, RTN4RL1, RTN4RL2, RUBCNL, RUFY4, RXFP3, RYR1, RYR2, S100A12, S100A14, S100A16, S100A5, S100Z, SAA1, SAA2, SACK1B, SAMD15, SAMD4B, SAMD5, SAMD9L, SAMHD1, SARDH, SARS2, SASH3, SATB2, SAXO2, SBK2, SCART1, SCCPDH, SCN2B, SCN4A, SCN4B, SCN8A, SCUBE2, SDR42E1, SDR9C7, SEC14L6, SEC22C, SELENBP1, SELENOM, SELENOV, SEMA3A, SEMA3D, SEMA5B, SEMA6A, SEMA6D, SEMA7A, SERINC2, SERPINB3, SERPINE1, SERPINI1, SERTAD1, SERTAD3, SERTAD4, SFRP1, SFRP2, SFRP5, SFTPD, SFXN3, SGK2, SGPP2, SGSM1, SH2D2A, SH2D5, SH3TC2, SHANK2, SHCBP1, SHD, SHISA8, SIDT1, SIRPB1, SIRPB2, SIRPG, SIRT2, SIRT3, SIX1, SKAP1, SLC10A4, SLC12A1, SLC12A3, SLC12A4, SLC14A2, SLC15A1, SLC15A2, SLC15A3, SLC16A2, SLC16A3, SLC16A7, SLC18A3, SLC1A1, SLC1A3, SLC22A1, SLC22A2, SLC22A31, SLC22A4, SLC25A18, SLC25A22, SLC25A48, SLC26A1, SLC26A2, SLC26A4, SLC27A5, SLC28A1, SLC28A3, SLC29A3, SLC2A3, SLC2A4, SLC2A5, SLC30A2, SLC34A2, SLC35A5, SLC35F1, SLC38A2, SLC38A5, SLC39A4, SLC40A1, SLC43A1, SLC43A3, SLC44A3, SLC44A5, SLC45A2, SLC46A3, SLC47A2, SLC49A3, SLC49A4, SLC4A4, SLC4A8, SLC51B, SLC5A12, SLC5A4, SLC6A12, SLC6A17, SLC6A6, SLC6A9, SLC7A11, SLC7A6, SLC8A1, SLC9A2, SLC9A3, SLCO4A1, SLCO4C1, SLCO5A1, SLFN12L, SLIT3, SLITRK1, SLITRK5, SMAD6, SMAD9, SMCO1, SMIM22, SMIM5, SMOC1, SMR3B, SNAI3, SNCA, SNCAIP, SNCG, SNTB1, SOBP, SOD3, SOSTDC1, SOWAHB, SOX21, SOX3, SOX5, SOX6, SOX7, SP7, SPATA4, SPATA6, SPATA9, SPCS3, SPDYE1, SPEF1, SPEG, SPHK1, SPINK13, SPMIP5, SPMIP8, SPNS3, SPOCK1, SPOCK2, SPOCK3, SPON2, SPRY2, SPTB, SPX, SQOR, SRCIN1, SRMS, SRPX, SRPX2, SRSF12, SSBP2, SSBP3, SSPN, SSTR2, SSUH2, SSX1, SSX3, SSX5, ST6GALNAC1, ST6GALNAC3, ST6GALNAC5, ST8SIA1, STAC2, STAT5A, STAT6, STC2, STEAP1, STEAP2, STON1, STON1-GTF2A1L, STRC, STX11, STX19, STXBP6, STYK1, SULT1A2, SULT1B1, SULT1C2, SULT1E1, SULT2B1, SUN3, SUPT5H, SUSD4, SUSD5, SV2A, SV2C, SVEP1, SVOPL, SYCE1L, SYN1, SYNPO2L, SYPL2, SYT11, SYT14, SYT15B, SYT16, SYT17, SYT8, SYTL2, TACR1, TAFA2, TAFA3, TAFA4, TAGLN3, TAL1, TAP1, TAS2R1, TBC1D2, TBC1D8B, TBXA2R, TCAF2, TCF24, TCIM, TCN1, TCP11L2, TCTN1, TCTN2, TDRD6, TEK, TEKT2, TENT5B, TESC, TEX19, TEX36, TEX46, TFCP2L1, TFPI, TFPI2, TFPT, TFR2, TGFB2, TGFB3, TGFBR3L, TGM2, TGM5, THBS1, THBS4, THRSP, THSD1, THSD7A, TIMM50, TINAGL1, TINCR, TIPARP, TM7SF2, TMC4, TMC5, TMCC2, TMCC3, TMEFF2, TMEM100, TMEM106A, TMEM119, TMEM141, TMEM156, TMEM158, TMEM169, TMEM215, TMEM229B, TMEM236, TMEM238, TMEM255B, TMEM37, TMEM40, TMEM45B, TMEM47, TMEM52B, TMEM61, TMEM62, TMEM71, TMEM86A, TMEM92, TMEM98, TMIE, TMPRSS5, TMT1A, TMTC1, TMTC2, TNF, TNFAIP8, TNFRSF11B, TNFRSF18, TNFRSF21, TNFSF14, TNNI2, TNS4, TNXB, TOLLIP, TOX, TOX2, TOX3, TP53BP2, TP53I11, TPK1, TPRG1, TRABD2A, TRAF5, TREM1, TREML1, TREX2, TRHDE, TRIB3, TRIM17, TRIM22, TRIM31, TRIM55, TRIM6, TRIM68, TRIM71, TRIML2, TRNP1, TRPC6, TRPC7, TRPM6, TRPS1, TRPV4, TRPV6, TSC22D3, TSEN34, TSHZ2, TSLIG3C, TSPAN1, TSPAN11, TSPAN12, TSPAN18, TSPAN2, TSPAN9, TSPOAP1, TSTD1, TTC34, TTC39A, TTC7A, TTC9, TTC9B, TUB, TUBB2A, TUBB3, TXK, TXLNB, TYRP1, UAP1L1, UBQLNL, UCP2, UGT2B7, UGT3A2, ULBP1, ULK4, UNC5A, UNC5B, UNC5C, UNC80, UPB1, UPK2, UPP1, USB1, USP30, VAV3, VCAM1, VEPH1, VGF, VGLL1, VGLL2, VILL, VIM, VIT, VNN1, VSIG1, VSIR, VSTM1, VSTM2L, VWCE, WDR17, WFDC12, WIPF3, WNK4, WNT10A, WNT11, WNT5A, WNT5B, WNT7A, WTIP, WWOX, XDH, XG, XKR4, XKR7, XKRX, YBX2, YIF1B, YPEL4, ZBBX, ZBTB32, ZBTB8B, ZFP30, ZFP36, ZFP69, ZFP69B, ZFPM1, ZG16B, ZMAT1, ZMAT4, ZMYND10, ZMYND15, ZNF181, ZNF185, ZNF195, ZNF214, ZNF229, ZNF239, ZNF256, ZNF280A, ZNF302, ZNF319, ZNF331, ZNF383, ZNF385B, ZNF385D, ZNF420, ZNF426, ZNF429, ZNF469, ZNF488, ZNF506, ZNF527, ZNF540, ZNF546, ZNF563, ZNF568, ZNF569, ZNF570, ZNF571, ZNF573, ZNF585A, ZNF585B, ZNF594, ZNF607, ZNF614, ZNF66, ZNF662, ZNF718, ZNF780A, ZNF780B, ZNF793, ZNF813, ZNF816, ZNF829, ZNF860, ZNF875, ZNF879, ZNF91, ZSCAN5A
